Gene lists read by software from the paper's tables and supplementary files (Rummagene). Names were converted to human gene symbols, whatever the organism studied; row order is not kept.

Genes (1670): ALDOC DIAPH1 FDXR GCLM PSMD7 PARP4 MRPL17 AP3B1 RDH14 EEF1D RTRAF TSLIG3A SRPRB PPP2R1A TFAM MTRR ECH1 CAPN2 SLC39A14 GLG1 PSPC1 ATP6V1D PLOD3 LGALS3 TFG CAB39 TMEM43 PSMC5 EIF3C SERPINE2 NUTF2 CD74 COX4I1 S100A6 PCNA NCAPG EIF2B4 MFF THBS1 ACTN1 SIGMAR1 RPL13 PSMB1 DBNL NQO2 NDUFA13 SUPT16H GCN1 RPS27A CS TMED10 RPS9 ACAA2 UBE2T UGP2 EWSR1 CAPZA2 CACYBP CPNE3 DCTN3 PRKAR1B TUBA4A RARS1 PDHA1 PPP1CA TTC4 OAT G3BP2 TTLL12 CRIP2 RPL36A ACSL3 EEF1A2 HEXB LRRC47 LYPLA1 FAM50A RPL18A PEDS1-UBE2V1 HTRA1 MPDU1 DCTN1 EGLN1 NDUFB4 EIF3J RPS20 SORD QPCTL PRKCSH PAFAH1B1 SRSF3 GPC1 KRT5 CORO1B LAMC1 CRK KRT14 GRSF1 ALDH1B1 BUB3 AFP COG5 NOMO1 PUS7 EEF1E1 MED15 TSLIG3B PIR RPL27A RPN2 ABHD14A-ACY1 HINT1 EIF2A SNX6 PRDX4 SEC63 C1QBP IDH2 GLS PBK LUC7L2 DPP3 PTAR1 SFPQ LARS2 MRPL14 SEC24A GGCT DNAJB2 CSE1L CISD2 HMGB2 PSMC2 RPL27 ARPC3 PRKAR1A CD109 UAP1 YKT6 CPQ CCDC51 MCM7 PTGES3 DNM1 MTHFD1 ARPC1B MAN2B1 PSMA2 PFKP CTNNA1 EIF2S3 CAD EIF3K IGFBP2 MAP2 SPART LRRC40 ILKAP PREP SCRN1 PAFAH1B3 PDHX PGLS EIPR1 IPO4 SRSF1 NCKAP1 SF3A3 CCDC50 SNRPD2 GNB1 GFUS PRPF19 ALDH18A1 GMPPA SQSTM1 LDHB RHOC TBCD LARP1 SCPEP1 COL6A1 CCDC47 LPP PSAT1 IMPDH1 EHD2 MAP4 PICALM TPP1 RRBP1 TOR1AIP1 EXOSC4 PDCD4 MYH9 HADHB TOLLIP PCMT1 PYGB PSMC1 NDUFB10 DDX5 CARHSP1 ARHGDIA OXSR1 DNM1L CLPTM1 ENAH TMEM165 TRAPPC3 XRN2 KRT10 MTCH2 NME1 PHB1 ITIH5 KPNB1 TUBB6 LRPPRC RPS10 DNMT1 SETD7 RPLP1 SUGT1 SUCLA2 SEC11A PRDX6 LSM12 PDIA4 MPG RANBP1 BLVRB EIF3D CNN2 NLN HEBP1 CDH13 MAT2A NDUFS1 KIF5B LASP1 ITGA5 DHCR7 HNRNPA0 GALE ATL2 MSN VPS4B MCM6 BAX PACSIN2 LAMP2 DPYSL2 SSR4 DPYSL3 PNPT1 PSPH PEA15 AHCY EIF3B CHMP4B CCT2 CNN3 HSPA8 SYNCRIP DYNLRB1 MYDGF NEDD4 MOB1A ATIC EPS8 MVP SLC7A5 RER1 HADHA MCM4 GPS1 IPO8 RPS2 YRDC AFG3L2 PUF60 HDHD5 TRIOBP PRMT5 ETFB MAP1B CTSB DTYMK LGALS3BP TPM1 DCUN1D5 HNRNPK MRI1 ARMC9 RPL4 TUBB2A ZFAND1 LRRC59 MACROD1 ACTN4 PSMA5 BTF3 AKR7A2 STOML2 EIF3M DPP7 CAPN1 TIMP3 SPARC XRCC4 HSPA9 ARFIP1 MLEC YBX1 MT-ATP6 GNAS LONP1 NDRG1 PCBP2 WARS1 ARF1 MOGS PSMB3 CCDC124 BZW2 ANKH GET3 TPD52L2 EEF2 EIF5 NFATC2 PGP RPL22 ZNF207 USP10 MGST3 CHCHD3 CKAP4 LGMN PPIA YTHDF3 RPS16 RMDN1 ACTB NPEPPS MBNL2 FASTKD4 SEC61A1 STRN GOLPH3 PA2G4 PTBP1 CCT4 MAPK1 HAGH IPO7 AKR1B1 LTA4H EIF3F SET ATP6V1A CNP PDLIM4 OTUD6B SF3B2 UBA2 TMED7-TICAM2 RPA1 G3BP1 PSAP ILF2 CERS2 TFRC EZR SRP14 MRPS18B MYG1 LMAN1 KPNA3 DRAP1 RAN IGFBP3 HLA-A AKR1A1 PAK2 ANP32B PFDN1 DFFA CRMP1 PARP1 CUTA MPST RPS19 ELOB MPZL1 PPP1CC DARS1 VDAC1 ATL3 PPP2R5D STUB1 NPM1 EIF3I RPL34 RPL18 SHMT2 GSPT1 DYNLL2 ITPRID2 PEPD EIF4G2 CAND1 EDF1 COPS6 CHP1 ASAH1 TRIP13 ATP13A1 TECR BDH1 PSMC4 MTHFD2 DNPH1 ACAT2 DYNC1I2 TBCB NRP2 ATG3 EIF2B5 SELENOF COPB1 PHGDH VTA1 NAP1L4 PABPC1 ACO2 ABHD12 UBA3 CYB5R2 SRI ATP6AP1 ALDH1A3 TIPRL MYL6 PRDX2 AK2 FARSB PSMB4 MVD DNAJB11 CYP27A1 NSDHL RPL31 ACBD3 CA8 FIS1 AP1G1 RPL24 TUBB4B NUDT5 SMC2 CMPK1 BID PITPNB FOXK1 ABCE1 TOMM34 DNAJA2 LOXL4 NAGA ACTR3 ANXA1 PLOD1 VIM POR VASP UFL1 VAPB HS1BP3 SYNJ2BP-COX16 MELTF ECPAS KPNA6 P4HA2 EMC7 PSMD13 AIFM1 GNB2 PDXK EIF5B CBR1 GPX4 PGRMC2 SF1 CRABP2 MRPL38 CNIH3 RABGGTB PCYT2 EFTUD2 CSNK2A3 HMGCS1 PSMD14 TAB1 UQCRC2 PEBP1 PSME1 EEF1B2 NUP155 RPL14 ARF4 DPY19L1 VARS1 PRKAA1 RPS3 YWHAB OCIAD1 SDHA ESD EIF4G1 RPL7A PFN1 PGD GOLGA2 PABPN1 ITGB1 COPZ1 TWF2 ARPC5 RETSAT SCARB1 TTC39C GDF15 EMC1 CFL1 AKAP12 DNAJC8 HBD UBA6 PPP1R7 RPS8 TPMT HEATR3 HNRNPH1 SNRPE ARPC5L SMAD2 ITGA3 RPLP0 ADK CMBL LANCL1 KPNA4 GNG12 CAPZA1 PPM1G ALDOA PSMG2 BCCIP S100A11 SEC61G PRKAR2A KYAT3 PSMB7 EIF4A3 PSMC3 TBCA DDX3X ARCN1 ARFIP2 SDF2L1 UGDH HLA-DPA1 PSMD6 SEC24C HAT1 ST13 DUSP3 SACM1L PRAF2 GLB1 PGM1 CDK6 TKT STIP1 CYFIP1 CSPG4 FASN ITIH2 SLC25A6 RPS21 IDE SND1 SELENOH PPP2R2A RPL35 SRRT STMN1 SAR1B PLS3 NAE1 NUCB1 PPFIBP1 PRPSAP1 S100A1 HTATIP2 TALDO1 SDF2 STX5 TBXAS1 ITGAV CNTNAP1 UROD DNASE2 APRT ERLIN2 PAIP1 LMNB2 ARMC8 STAT1 ARL1 SMAP2 FDFT1 UBE2M ME1 ACADM INPP5F LPCAT2 DHRS11 PTPN11 REXO2 ACADVL PDIA3 CDK5 KRT2 WDR1 PDCD6 NAPA AK1 NSUN2 RPS26 HSP90B1 MYH10 MCM3 RAB6A RPS23 RAP1A KHDRBS1 TPM3 DSTN GSTP1 ARL8B NIBAN2 ADSL MT-CO2 TMCO1 ORC2 HDDC2 SNX12 PTRH2 DNAJB1 NAPRT HNRNPA2B1 LACTB2 HNRNPD AACS TAPBP MGST2 GSTM3 TACO1 YARS1 RPS29 RELA ATP6V1G1 EIF2S1 VAT1L MYO1C SNX8 MRPS23 DCXR EPRS1 NSFL1C EMC2 ESYT2 SNX1 P4HA1 PPP1CB GPX8 OTUB1 SNRPD3 LARS1 PRDX3 CSTB LAMTOR3 RAB14 CLASP1 RPS7 LRPAP1 CLMN EIF3A PFAS AP1M1 PDK1 FERMT3 XPO1 TES CNOT9 DDX17 GAPDH SOD3 TIMP1 PTGFRN UBE2I ALDH7A1 HSPBP1 RANGAP1 GPD1L SHMT1 COX6C LAP3 SLC25A13 GMFG PSMA3 FHL2 ACP1 LAMP1 PIN1 UBE3C HSPA1B DNM2 SNRPF TMEM11 RAB5C HIBADH PCDHGC3 GALNT2 MTAP CHMP2A CALU RPA3 RTCB VPS35 PSMA6 QKI GMPPB DLST PSMA1 TXNDC9 DAZAP1 ATP5F1A PRDX5 PPME1 RPS4X COX7A2L PNP TPM2 GUK1 ENOPH1 CCT5 CRTAP IQGAP1 YWHAH ATP5F1B EARS2 GNAI2 MRPS27 MAGOHB TFB1M EFHD2 TIMM13 DDT UQCRC1 SRP68 RPL12 RPS11 DNAJA1 SLC35B2 KPNA2 PBDC1 IKBIP H4C1 GSTO1 UCHL5 TMEM33 HNRNPU NUDCD2 DNAJC3 ADPGK CPOX LYPLAL1 TOMM70 PGAM1 TBR1 FKBP9 SF3B1 COX5B SCD UBE2D3 RDX TXNRD1 PTMS SLC4A1AP SLC16A3 PFKL ATAD3A DNAJC7 SRSF5 H3-7 CTNNBL1 UBQLN1 BCAP31 PZP PAPSS1 GOT1 RPL28 CRYZ TMEM109 PIGS SOD1 CLTC YWHAG PDIA6 ADA TMX4 GFM1 SCLY ELOC TTC1 SNTB1 SMS FKBP1A IPO5 HDGF ITGB3 EMILIN1 MYL12A HDLBP SNRPA1 VPS25 PSME3 APOO STX16 CANX CTBP1 IGF2BP3 ABI2 IDH1 FCRLA ENO1 PITRM1 POGLUT1 CTSC NAMPT ITPA CCT8 IGSF8 ALDH9A1 LIN7C DDX1 CCT3 SWAP70 RPE ACAA1 NUP43 S100A13 PKM AP3D1 GANAB HSPA5 RIC8A RALA NAP1L1 UBE2L3 RPL26 CTBP2 TUBA1A RPN1 TAGLN2 TUBG1 MESD PRRC1 PPIC ERG28 HSD17B10 PMVK PPT1 STOM RPS12 SNRPA KARS1 NAXE P3H3 ARHGAP1 NMT1 NSF HSPB1 CTSD BZW1 TIMM50 ATP6V1E1 PYGL FH AGK NUDT4 ECM1 BSG ATXN10 FAU WBP11 SDCBP CLIC4 FKBP10 CTTN DDX6 MAPK3 MIF TNS3 FAM162A ATP6V1B2 RBBP7 SYPL1 IRGQ RNPEP MLLT1 GLO1 TRAP1 HEXA DUT DHX30 PDHB TUFM XYLB MYOF ARMCX3 H1-2 HSD17B12 ADH5 ERGIC1 CTSZ RO60 ZYX RAB1A RPS6 MRPS35 EIF6 NUDT1 ERO1A MDH1 FAH SERPINB6 SRM P3H4 CCT6A RPL13A RABL6 HNRNPA1 SLC25A11 ERAP1 TCP1 DCT APMAP MARCKS POLD1 SNX2 CYC1 GSS EIF1AD STK24 SUN2 RPL38 TIGAR VAT1 RBM39 EMC6 EXOSC6 HSP90AA1 RAD23B GFPT1 SNRNP70 RCC2 GORASP2 SPR DHPS CYCS RAB2A HNRNPUL1 TNC TMED1 RACK1 ACLY GGH PPP2CA EIF5A ARHGAP18 PYCR1 PRPSAP2 SCCPDH NUDT21 ETHE1 HPRT1 DYNC1LI2 IDI1 RPL8 TBXT GNS RPL36 HIBCH GLUD1 SRSF7 ENO2 SH3GL1 XPNPEP1 SLC25A24 PMM2 MAP2K2 ANXA4 P3H1 CDC42 NNT PPA1 ARPC2 PLBD2 PRPS1 CAP1 RPL5 TUBB3 MVK P4HB RHEB MSI2 COXFA4 POFUT1 UBE2K RPS5 HDHD2 GNPDA1 RCN1 SGSH FUS SF3B3 SDHB ANXA11 PRKACA SNRPN RNH1 PSMD3 PLIN2 MGLL THRAP3 AIP CALR RBM8A AIMP1 DECR1 A2M PSME2 PARK7 GIT1 PPM1F OLA1 ZFPL1 SH3KBP1 RTN3 MRTO4 DDOST CUL1 GOLT1B DDX39B COL4A2 PDCD10 UPF1 CBR3 SSR1 NAA50 RPL10A RPRD1B CYTH2 PTCD3 UFD1 COPB2 TSG101 BPNT1 AFAP1L1 GSTK1 AHSA1 NARS1 LSM3 GSR RAC1 LGALS1 HSPA4 HYOU1 ATP1B3 PSMB6 BROX OSTC CD44 RAB3GAP2 COMT SKP1 LMNA PSMD12 SAAL1 RPL32 NCLN HSPE1 SLIRP SSRP1 ATP5MK PSMB2 SEC22B USP5 UBR4 DAP3 FAF2 MRPL19 GRB2 GPI BLVRA LDAH PARVA CRKL PYCR3 ANP32A SNX18 RPS14 HSPA2 ARPC4-TTLL3 COPS2 RRAS IGF2BP2 TXNDC12 FKBP11 PSMD11 EPS15L1 NEU1 CAPNS1 HGS LMCD1 UBAP2L TRMT112 DDB1 ATP5PD CD9 PLEC VAPA PSMD8 MCM5 KRT6A LTF CTSA IMPA1 GDI1 OGDH TMPO SLC1A5 MAGT1 PGM3 CDK1 API5 XRCC5 FLNA CSRP1 RPL9 RPL22L1 ACSL1 MYADM EHD1 EIF3L MRPL13 NCAPD2 SPCS2 ERP44 TBL1XR1 FSCN1 S100B EIF3E AASDHPPT GBA1 ARL3 PTK7 RAP2B RFC4 CSRP2 TXNDC17 DRG2 U2AF2 COPS8 HPCAL1 PPP6R3 NRAS ATP2A2 HSPH1 SUCLG1 CPNE1 TLN1 LSM7 AGPS SLC67A1 NQO1 SMPD1 ST3GAL4 AKR1C3 PGRMC1 AP1B1 SLC44A1 SDSL HSP90AB1 TMED9 GATD1 MAT2B CHMP7 STRAP RPL6 PMPCA YWHAE GPHN SSB RPL3 SLC25A3 NUP50 TMX1 PABPC4 ITGA4 GAPVD1 ISYNA1 STIM1 PHLDA2 NUCLEOLIN CKAP5 PAICS HMGB1 LMAN2 KRT16 IPO9 MAPRE1 PPIB ILK PCBP1 TOR1AIP2 SUCLG2 TSN HARS1 ANP32E RAB7A PDE12 DYNC1H1 RSU1 VMA21 HLA-DRA AHNAK NDUFS3 CYB5R3 YWHAZ DDX19A PSMA4 NDUFA6 RPSA PDCD6IP LRATD2 UPP1 NCBP1 S100A16 LAMB1 C5orf15 ECHS1 GSTT2B DUSP23 SPRY4 SH3BGRL PRKDC NDUFA5 IFI16 MAGED2 GTF2F2 CCT7 ME2 ITGA6 SNU13 DCTN2 COASY HK1 TRIM28 ADAR ICAM1 MANF ATP5MG LEMD2 DAD1 DDRGK1 ATP5F1D RPL15 LOXL3 SGTA MRPS34 FARSA COPG1 CTSL PSMD1 AK4 BAG6 SRP54 CPSF6 PSMB5 TCEA1 NPLOC4 PATL1 SEC31A RPS18 EIF4H VCP CBX3 YWHAQ SRSF6 COLGALT1 MCAM SNX9 CYRIB POGLUT3 RPL11 PPM1A GSN RPL29 RPS15A CTHRC1 GNA13 AARS2 NME4 SPAG9 SF3A1 SNCA PHB2 GMPS DCPS TPI1 CPPED1 SCARB2 HLA-B RAB18 CBFB ATP1A1 CAT RUFY1 ATP6V1C1 EMC3 IDH3A EPB41L2 QDPR POFUT2 NAGK STK4 BLMH THOP1 HLA-DRB3 PNPO ACSS2 RDH11 ANXA6 PFKM NES MTDH TXNDC5 HNRNPC EHD4 MRPS2 IMMT KLC1 MRPL49 UCK2 PLOD2 PTPA NUCB2 EIF2S2 FAM3C ANXA5 SYNGR2 RPL23 CYB5B COPA TMEM214 KHSRP DRG1 NIPSNAP2 TUBB STX7 G6PD FAHD2A NT5E SCP2 IGF2R MMAB RPS13 TGM2 STXBP1 SUMF2 RPS3A GSK3B CLINT1 CAPZB ENG SPTAN1 FEN1 PFDN2 NDUFV2 DHX15 TGFBI CTPS1 SFXN1 FDPS APEX1 SCAF8 ACP2 ETF1 TCAF1 RTN4 PPAT GSDMD TARS1 PC EMD NECTIN2 CTNND1 HSDL2 SLC1A4 CLIC1 PLP2 PPP1R12A UBE2N RPL23A SIL1 GOT2 APEH NIF3L1 PCK2 LANCL2 NTPCR NNMT DIABLO RPS28 GTF2I NACA ALDH4A1 POTEJ ATP5MF-PTCD1 SERPINA7 GLRX3 SBDS COTL1 PSMD4 ATP5ME CYP51A1 PRKRA SNX5 ATP6V0A1 PLAT EIF4E ILF3 MATR3 ABHD14B IARS2 AK3 GOSR1 MDH2 DNPEP PCYT1A GLOD4 RAE1 ADSS2 CYB5R1 CTNNB1 ACTL6A MCMBP CALD1 PALLD SERPINH1 NME1-NME2 SPTBN1 GRHPR COPE ARL2 MACF1 FLNB ELAVL1 AP2A1 UQCR10 COPS4 CSTF1 CARS1 APOL2 RPS25 RAB11B IRS2 RMDN3 ATP5F1C HSD17B4 SCFD1 AIMP2 OXCT1 EPDR1 NCSTN ATP6AP2 RPL30 ACTR1A TIAL1 CIAPIN1 CNDP2 FKBP4 PAFAH1B2 CAPRIN1 ACTR2 PGK1 PDXP NASP EIF4A1 ITGB8 NUP93 PPA2 PCNP MTA2 AP2B1 APOD RIDA ACP6 KRT1 MTPN SEC62 PSMA7 NIBAN1 CAVIN1 SRP9 WDR77 FKBP2 RAP1GDS1 DCK BOLA2 PPP5C PRDX1 RELL1 PTGES3L-AARSD1 FKBP3 DLD PMPCB RPS6KA3 LDHA ACOT7 M6PR UMPS ESYT1 GAA RUVBL1 EMC4 EEF1G B3GAT3 TBCE AARS1 TOP1 ETFA SYNGR1 HM13 GPX1 CAPS USP14 RECQL IRF2BPL HNRNPM ATP1B1 BKGD PFN2 CPVL CLNS1A XRCC6 LARP4B RUVBL2 PPP3CA EIF4A2 SNRPD1 HNRNPAB HINT2 CCAR2 EIF3G LDLR STAU1 RPL7 STK10 ERP29 MAPRE3 GDI2 FUBP3 RPL21 NRBP1 UBA1 SEC13 VPS29 NANS ACAT1 NUDC DBI SRP72 SCRIB NDUFS2 SERPINA3 PDCL3 TRMT10C DYNC1LI1 TXN GALK1 ATP5PB ASPH PSMC6 DHX9 NDUFA12 KRT9 RRM1 APPL1 ATP5PO PTPN1 HLA-DRB1 IMPDH2 FLII COMMD8 SSBP1 FUBP1 DLAT PLIN3 NAGLU GART VCL UBE2S ARF6 USO1 SRGAP2 MMP14 ANXA2 PDIA5 TM9SF2 LETM1 OPA1 SH3BP1 FABP5 MRPS7 EPS15 IARS1 NUDT2 TNPO1 GPNMB SOX8 RFC2 NAA15 MIX23 PSMD5 PTGES2 GIPC1 PSMD2 UGGT1 HSPD1 GNL1 NONO NIT2 SMC1A RBM12 ARMC10 RPL17 ANXA7 OVCA2 RAB10 SNX3 SLC3A2 RPS24 RPS17
Column: EMBR-23-e54746-s006.xlsx-Perseus_Results_-_WM3734-Primary_Gene; EMBR-23-e54746-s001.xlsx-Perseus_Results_-_1205LU-Primary_Gene
Caption: number of proteins is significantly altered (Fig 4A, red and green, see also Dataset **EV1**)  Dataset EV1  Click here for additional data file

Paper: PMC9638851
